Paper: PMC7007976
Source: Rummagene, which extracts columns of genes from supplementary tables. Genes are given as human symbols even where the study used another organism, and not in the table's order.

Column: peerj-08-8509-s001.docx-0-Gene_name
Caption: samples (P < 0.05, —log2FC)— ≥1.0), including 40 down-regulated RBPs and 124 up-regulated RBPs (**Table S1**)  The differentially expressed RBPs in LUAD  Click here for additional data file
Genes (81): ADARB1, ADARB2, AFF3, APOBEC4, AZGP1, BOP1, BRCA1, BRIX1, BYSL, BZW2, C2orf15, CAVIN1, CELF2, CPEB1, CTIF, DARS2, DAZL, DCAF13, DNAAF6, DNMT3B, DUS1L, EIF4E3, ELAVL4, ENDOU, FBLL1, GAPDH, IFIT1B, IPO4, KHDRBS2, L1TD1, MAEL, METTL1, MOV10L1, MRM1, MRPL12, MSI2, NANOS1, NCBP2L, NOVA1, NOVA2, NPM3, NXF3, OAS1, OASL, PABPC1L2A, PPARGC1B, PTRH1, PUS1, PUS7, PUSL1, QKI, RBM24, RBMS2, RBMS3, RNASE13, RNASE7, RNASEH2A, RPL10L, RPL3L, RPP40, RTL3, SAMHD1, SECISBP2L, SIDT2, SMAD6, SMAD7, SMAD9, SPATS2, SRRM4, TDRD12, TDRD15, TDRKH, TLR8, TRIM71, ZC3H12B, ZC3HAV1L, ZCCHC24, ZFP36, ZFR2, ZNF106, ZNF239

Column: peerj-08-8509-s001.docx-0-Gene_name_1
Caption: samples (P < 0.05, —log2FC)— ≥1.0), including 40 down-regulated RBPs and 124 up-regulated RBPs (**Table S1**)  The differentially expressed RBPs in LUAD  Click here for additional data file
Genes (80): A1CF, AIMP2, APOBEC1, BARD1, BOLL, CALR3, CELF3, CELF5, CLK2, CNOT11, CPSF4L, CSTF2, DDX4, DDX53, DKC1, DQX1, DUS4L, EEF1A2, EIF4E1B, ELAVL2, ERN2, ESRP1, EXO1, EXOSC4, EXOSC5, EZH2, FASTKD4, GNL3, HEATR1, IGF2BP1, IGF2BP3, ILF2, INTS8, JAKMIP1, KHDC1, KHDC1L, LIN28A, LIN28B, MATR3, MEX3A, MEX3B, MKRN3, MRPL15, MRPL24, MRPL3, MRPL36, MSI1, MTG1, NOP2, NR0B1, NSUN2, PABPC1, PABPC1L, PABPC1L2B, PABPC3, PIWIL1, PIWIL3, POLR1G, POLR2H, PRKDC, RBFOX1, RBM46, RDM1, RNASE10, RNF113B, RPL22L1, RPL39L, SNRPE, SRRM3, SRSF12, TARS2, TDRD1, TDRD5, TERT, TFB2M, URB1, VARS1, WDR12, XPO5, YBX2
